Paper: PMC9585818
Gene lists read by software from the paper's tables and supplementary files (Rummagene). Names were converted to human gene symbols, whatever the organism studied; row order is not kept.

Column: 12915_2022_1417_MOESM2_ESM.xlsx-Figure_6-Unnamed_5
Caption: death. A Graph shows the size of larvae grown in standard agar plates at **2**  Additional file 2 It includes all datasets and statistical analysis on which the conclusions are based. Figure 1. P[UAS] insertional mutant exhibits abnormal food-seeking behavior. Figure 2. P[UAS]100B is inserted in CG6115 and encodes a Complex I LYR domain containing protein. Figure 3. A reduction in osi levels affects viability. Figure 4. osi downregulation is associated with a smaller cell size. Figure 5. ETFRF1/LYRm5 rescues cellular and viability defects associated with osi knockdown. Figure 6. Expression of human ETFRF1/LYRm5 rescues lethality associated with osi downregulation in the fat body. Figure S7. A key role for osi in the fat body. Figure 8. osi loss of function produces a metabolic defect not rescued by antioxidants. Figure 9. Preventing excessive fat body lipid catabolism rescues the behavioral effect triggered by osi downregulation. Figure 10. osi mutants have a progressive shift in LD size. Figure 11. Reduced osi levels alters the storage lipid content and composition. Figure 12. A model for Osi function
Genes (7): ACKR2, CENPX, DIO2, DIO3, MAB21L3, UBA7, USE1
